Gene lists read by software from the paper's tables and supplementary files (Rummagene). Names were converted to human gene symbols, whatever the organism studied; row order is not kept.

Genes (9): SOX8, PDE4D, SMAD4, TLR4, BCL2L2, PTEN, FADD, RUNX2, NOTCH1
Column: mmc1.xlsx-TableS5-Unnamed_2

Paper: PMC8967700
